Paper: PMC13600894
Gene lists read by software from the paper's tables and supplementary files (Rummagene). Names were converted to human gene symbols, whatever the organism studied; row order is not kept.

Column: v1.xml-TABLE_2-Formula
Genes (11): ATP5PF, F10, F12, F2, F9, F7, F11, F5, F8, F3, MAMLD1
